Paper: PMC9554599
Gene lists read by software from the paper's tables and supplementary files (Rummagene). Names were converted to human gene symbols, whatever the organism studied; row order is not kept.

Column: DataSheet_1.docx-4-Symbol
Caption: 70 eV. SRM transitions and optimized mass parameters for each AA are summarized in **Supplementary Table 1**  Click here for additional data file
Genes (33): AK4, APOE, ATP2A2, ATP2A3, ATP2B1, ATP2B4, BIK, BTG2, CACNB3, DMPK, GPD1, HAX1, HINT2, HSPG2, IGF1, MIEF2, MYOF, PDE2A, PLCL2, PRKAG2, PSEN2, PTGER4, PYGM, SGMS2, SLC25A13, SLC30A1, SMPD1, SV2A, TCIRG1, THBS1, TP53INP1, TRIM24, TRPM4

Column: DataSheet_1.docx-8-Symbol
Caption: 70 eV. SRM transitions and optimized mass parameters for each AA are summarized in **Supplementary Table 1**  Click here for additional data file
Genes (22): APBA1, ATP2A2, CACNA1A, CADPS, DNM1, EXOC3L1, GMIP, IGF1, KCNB1, KITLG, NAPB, NOS3, PRNP, RAPGEF4, SCAMP5, SPTBN2, SRCIN1, STX1A, STX3, TCP11, TLR2, UNC13A

Column: DataSheet_1.docx-9-Symbol
Caption: 70 eV. SRM transitions and optimized mass parameters for each AA are summarized in **Supplementary Table 1**  Click here for additional data file
Genes (39): ABCG1, ACTA2, ANXA1, ATF3, C3, CACNA1A, CADPS, CTSB, CTSK, CTSV, DAGLA, ETV1, EXOC3L1, FZD4, GNA11, HFE, HINT2, HMGCR, HMX2, IGF1, KISS1R, KITLG, LTBP4, MAFA, MMP9, MTA3, NMB, NPR1, NR4A1, PDGFB, RAPGEF4, RUNX2, SET, STX1A, TBXAS1, TGFB1, TRERF1, UCN2, WWTR1
